Paper: PMC12466187
Gene lists read by software from the paper's tables and supplementary files (Rummagene). Names were converted to human gene symbols, whatever the organism studied; row order is not kept.

Column: IANN_57_2561223.nxml-Table_1-Target
Genes (5): TNFRSF18, VSIR, TIGIT, CD276, PDCD1LG2

Column: IANN_57_2561223.nxml-Table_2-Target
Genes (5): BTLA, VSIR, PDCD1LG2, TIGIT, TNFRSF18
